Paper: PMC5557415
Source: Rummagene, which extracts columns of genes from supplementary tables. Genes are given as human symbols even where the study used another organism, and not in the table's order.

Column: v1.xml-Table_1-gene_name
Genes (15): CD46, CALR, ADAM10, SERPINH1, CD44, NCSTN, LYPD3, DPP7, F11R, SPINT2, TACSTD2, EPCAM, SLC44A2, SPINT1, GLG1
